Gene lists read by software from the paper's tables and supplementary files (Rummagene). Names were converted to human gene symbols, whatever the organism studied; row order is not kept.

Genes (10): CCL22, CD80, HCK, IRF4, PPBP, S100A12, S100A9, SH2D1A, TGFBI, TRAF1
Column: v1.xml-Table_1-Gene

Paper: PMC3098564
